Gene lists read by software from the paper's tables and supplementary files (Rummagene). Names were converted to human gene symbols, whatever the organism studied; row order is not kept.

Genes (11): CADM2 DBP EOMES FLYWCH2 KLF9 MAP2 SLC16A2 SOX2 TBP THRA UBE2D2
Column: 41598_2024_59533_MOESM2_ESM.xlsx-Table_S2_PCR_primer-Table_S2_Primers_used_for_real-time_qPCR

Paper: PMC11039642
